Paper: PMC11779641 (part 1 of 2)
Source: Rummagene, which extracts columns of genes from supplementary tables. Genes are given as human symbols even where the study used another organism, and not in the table's order.

Column: 43018_2024_882_MOESM3_ESM.xlsx-Suppl_Table2-Unnamed_1; 43018_2024_882_MOESM3_ESM.xlsx-Suppl_Table2-Unnamed_39
Genes (1715): A2ML1 AARS2 AASS ABCA10 ABCA12 ABCA13 ABCA4 ABCA7 ABCB4 ABCB5 ABCF2 ABCF3 ABHD3 ABI1 ACAP2 ACBD3 ACBD5 ACO1 ACSM2A ACSM3 ADAM10 ADAM18 ADAM7 ADAM9 ADAMTS17 ADAMTS18 ADAMTS3 ADAMTSL2 ADAT1 ADCY8 ADCY9 ADGRA1 ADGRB3 ADGRD1 ADGRE1 ADGRG6 ADGRV1 ADIPOR1 ADIPOR2 ADNP2 ADSL AEBP2 AGAP3 AGAP5 AGL AGO1 AHCTF1 AHI1 AJM1 AK7 AK9 AKAP13 AKR1C2 AKR1D1 AKR1E2 ALDH3A1 ALG10B ALG6 ALLC ALPG ALPK2 AMACR AMD1 AMER3 AMIGO3 ANAPC16 ANGPT1 ANGPTL2 ANK1 ANK2 ANKIB1 ANKRD12 ANKRD13C ANKRD13D ANKRD26 ANKRD27 ANKRD36C ANKRD40 ANKRD42 ANO4 ANXA2R AP2M1 AP3B2 APAF1 APC APC2 APEX2 APOB APPL2 ARFGEF3 ARHGAP20 ARHGAP24 ARHGAP32 ARHGAP33 ARHGAP45 ARHGAP5 ARHGAP9 ARHGEF19 ARID1A ARID3B ARK2C ARL13A ARMC10 ARMC5 ARMC9 ARMCX4 ARMH2 ASAP2 ASCC2 ASH1L ASIC1 ASPM ASXL1 ASXL3 ATF2 ATF7 ATG3 ATIC ATM ATOSA ATP13A1 ATP2B3 ATP6AP1 ATP6V0E1 ATP6V1B1 ATP6V1B2 ATP7A ATP7B ATP8B4 ATPAF1 ATR AVEN AZI2 B3GALNT2 B4GALNT3 B4GALT2 BAHCC1 BAP1 BAX BAZ2A BAZ2B BCAN BCAR3 BCAS3 BCL11A BCL11B BCL6B BCL7C BCL9 BDP1 BLMH BLTP3B BMP5 BMPER BMX BNC1 BNIP5 BNIPL BPIFB4 BRD9 BRINP1 BRINP2 BRWD1 C10orf71 C11orf96 C14orf180 C17orf75 C18orf54 C18orf63 C1orf146 C1orf159 C2orf80 C3 C3orf70 C4BPA C4orf50 C5 C5orf34 C5orf52 C6orf136 C7orf25 C8orf48 CA7 CAB39L CABS1 CACNA1E CACNA1G CACNG1 CACNG6 CAD CAMK2N2 CAMSAP1 CAMSAP2 CAND1 CAND2 CANX CAPN10 CAPN7 CARD11 CARD18 CARMIL2 CASKIN2 CASP10 CAST CBFB CBLB CBLL2 CBLN4 CC2D1A CC2D2B CCBE1 CCDC13 CCDC141 CCDC181 CCDC33 CCDC6 CCDC7 CCDC83 CCDC86 CCDC88C CCN4 CCNB1 CCNG1 CCNJL CCNL2 CCNT2 CCZ1 CD2AP CD36 CD6 CD84 CDC42BPA CDC42EP3 CDCA7 CDH1 CDH16 CDH19 CDH3 CDH6 CDHR1 CDIPT CDK10 CDK12 CDK18 CDK3 CDK5 CDK5RAP3 CDKN2A CEACAM4 CECR2 CELA2B CELF3 CELSR1 CELSR3 CENPB CEP350 CETN3 CFAP126 CFAP43 CFAP44 CFAP47 CFAP52 CFAP54 CFAP57 CFAP96 CFAP97 CFHR5 CFTR CHD1L CHD9 CHI3L1 CHIC1 CHM CHMP2A CHODL CHRDL2 CHRNG CHSY3 CIC CIITA CKAP5 CKMT2 CLDN16 CLEC4F CLEC4G CMYA5 CNGA2 CNGA3 CNNM3 CNTN5 CNTN6 CNTNAP3 CNTNAP3B CNTNAP4 COG8 COL15A1 COL22A1 COL4A2 COL4A3 COL5A2 COL6A1 COL6A3 COL7A1 COL9A1 COLEC10 COLEC12 COPA COPS5 CORO7 COXFA4 CPAP CPB1 CPLANE1 CPSF1 CPSF6 CPT1C CPXM1 CPZ CRAMP1 CREB3L1 CREB3L3 CREBBP CRK CRMP1 CROCC2 CROT CRTAP CRYBG2 CRYBG3 CRYM CSF3R CSHL1 CSMD2 CSMD3 CSNK2A2IP CSPG4 CSRNP3 CST6 CTLA4 CTNNBL1 CTNND2 CTPS2 CTR9 CTSC CUBN CUL2 CXorf66 CYLC2 CYP11B2 CYP2D6 CYP2U1 CYP7A1 CYP8B1 CYSLTR1 DAB2IP DACT3 DAP DAW1 DBH DBNDD1 DCAF15 DCAF17 DCAF6 DCAF8L2 DCHS1 DCHS2 DCSTAMP DCTN4 DDX18 DDX4 DDX41 DDX42 DDX46 DDX56 DEDD DEFB119 DENND2A DENND4B DENND6B DESI2 DGKK DHDH DHRSX DHX29 DHX32 DHX34 DHX38 DIDO1 DIS3L DISC1 DLG1 DLG2 DLG4 DLL4 DMD DMRTA1 DMTN DMXL1 DNAAF9 DNAH10 DNAH11 DNAH14 DNAH17 DNAH3 DNAH5 DNAH8 DNAI3 DNMT3B DOCK1 DOCK10 DOHH DOK3 DOLK DPAGT1 DPH7 DPP4 DPP9 DRC4 DSCAML1 DSG1 DSN1 DSP DST DSTYK DTL DUSP9 DYNC1H1 DYNLT2 DYSF E2F3 EBF3 ECT2 EDEM3 EDN1 EDNRA EDRF1 EFR3A EHBP1 EHMT1 EIF2AK1 EIF2AK3 ELAPOR1 ELK4 ELOVL4 EMCN EMID1 ENG ENKD1 ENTPD3 ENTPD4 EP300 EP400 EPB41L1 EPDR1 EPG5 EPHX2 EPM2AIP1 EPS8 EPS8L1 ERBB2 ERFE ERN2 ESR1 ESS2 ETV4 EVA1C EVL EXOC1 EXOC2 EXOC6B EXOSC3 EXOSC5 EXT1 EYS F13A1 F13B F9 FAM110A FAM117B FAM133B FAM135A FAM168A FAM174C FAM178B FAM186A FAM234B FAM47C FAN1 FANCM FASLG FASN FASTK FASTKD1 FAT2 FAT3 FBN2 FBRS FBXL2 FBXL3 FBXL6 FBXO11 FBXO38 FBXO43 FBXO5 FBXO6 FBXO7 FBXW7 FCMR FCN1 FCRL4 FCRL5 FEM1A FER FERMT1 FFAR1 FGD5 FGGY FILIP1 FJX1 FLG2 FLNA FLNB FLT4 FNBP1L FNBP4 FNDC3A FOXA1 FOXD4 FOXF2 FOXI1 FOXM1 FOXN4 FOXP1 FRAS1 FREM1 FREM3 FRMD6 FRMPD3 FRY FSIP1 FSIP2 FSTL5 FTO FYN FZD10 FZD9 GAB2 GAB3 GAL3ST3 GALM GALNT13 GALNT8 GAMT GAPVD1 GARIN5B GARNL3 GATA3 GBP2 GBP6 GDF5 GDPD1 GDPD2 GDPD3 GEMIN5 GGT5 GGT7 GHR GID4 GIMAP1-GIMAP5 GJE1 GK5 GLA GLE1 GLYCTK GMCL1 GNL3L GOLGA1 GOLGA4 GOLGA6L2 GOLGA8H GOLGB1 GOLPH3L GORAB GORASP2 GPATCH2L GPD2 GPIHBP1 GPLD1 GPR132 GPR161 GPR32 GPR61 GPR84 GPX3 GRB7 GRIN3B GRM1 GRM4 GRM7 GSAP GSDMD GSE1 GTF2B GTF3C2 GTF3C4 GTPBP10 GTPBP2 GUF1 GXYLT1 H2AC7 H3C12 H3C3 H4C3 HAAO HAGHL HAND1 HARS1 HBEGF HCN1 HCRTR1 HDAC10 HDAC9 HDC HDGFL2 HEATR1 HEATR3 HECTD4 HECW1 HECW2 HELZ HELZ2 HERC6 HERPUD2 HES4 HEXD HFM1 HIC1 HIP1 HIP1R HIVEP1 HIVEP2 HIVEP3 HKDC1 HMCN1 HMCN2 HMG20B HMGB1 HNRNPH1 HNRNPH3 HNRNPU HOOK2 HOOK3 HORMAD1 HORMAD2 HOXA13 HOXA5 HOXC9 HRH2 HS6ST2 HS6ST3 HSD17B14 HSPG2 HSPH1 HTATSF1 HTR2A HTR2C HTRA1 HTRA3 HUS1B HYAL4 HYI HYKK HYOU1 IARS2 ICE2 IDH3A IDI1 IDS IFNAR2 IGF1R IGHMBP2 IKZF4 IL1R2 IL1RAPL2 IL1RN IL27RA IL32 IL9R ILF3 INF2 INPP4A INPP4B INPP5E INSC INTS6L INTS7 INVS IPO4 IQGAP1 IRAG2 IRF2BP2 IRS4 ISOC2 ISX ITCH ITGA1 ITGA8 ITGAL ITGAM ITGB1BP1 ITGBL1 ITIH1 ITIH6 ITM2B ITPR2 ITPRIP IWS1 JADE3 JAML JCAD JHY JMJD1C JMJD4 JPH2 KANK1 KANK4 KAT2B KBTBD6 KCNA5 KCNB1 KCNB2 KCNC2 KCNE2 KCNH6 KCNH8 KCNJ16 KCNJ4 KCNJ8 KCNMA1 KCNN4 KCNQ3 KCNQ4 KCNT2 KDM1B KDM4A KDM4B KDM6A KHDRBS1 KIAA0232 KIAA0930 KIAA1217 KIF15 KIF16B KIF18B KIF1C KIF20B KIF21B KIF25 KIF26B KIF4A KIF5C KIRREL3 KITLG KLF4 KLHDC1 KLHDC7B KLHL1 KLHL10 KLHL13 KLHL3 KLHL8 KLK6 KLKB1 KMT2A KMT2C KPRP KRT10 KRT71 KRTAP10-1 KRTAP5-4 L1TD1 L3MBTL1 LAD1 LAMA1 LAMB4 LAPTM4B LCE2A LCN9 LCOR LDHAL6A LDHC LDLR LEKR1 LELP1 LGI4 LGR5 LGR6 LHFPL3 LIG1 LILRA1 LILRA2 LILRA6 LIME1 LIPH LLGL2 LMAN1 LMOD1 LMOD2 LOC102724971 LONP2 LONRF2 LRFN2 LRGUK LRIT3 LRP12 LRP2 LRP6 LRRC14 LRRC20 LRRC30 LRRC36 LRRC53 LRRC66 LRRIQ1 LRRTM1 LRRTM3 LRTM2 LRTM3 LSM3 LTBP4 LURAP1 LY6H LY75 M1AP MACF1 MAD1L1 MAGEA8 MAGEC1 MAJIN MALRD1 MAN1A1 MAN2A2 MAN2B1 MAN2B2 MAP1B MAP3K10 MAP3K3 MAP4K4 MAP6 MAPK1 MAPKAP1 MARCHF6 MARCO MARK4 MAST4 MAT1A MATN2 MATR3 MBLAC1 MCM10 MCM3AP MCM9 MCMDC2 MDGA1 MDH1B MED12 MED23 MEDAG MEFV MEPCE METTL13 METTL17 METTL3 MFN1 MGA MGAM MGAM2 MGAT5 MIDEAS MIGA1 MIPOL1 MISP MKS1 MLC1 MMADHC MMGT1 MMP11 MMRN1 MMS19 MN1 MORC2 MPO MPP4 MRGPRX4 MRI1 MROH2A MROH2B MROH9 MRPL18 MSH6 MSL3 MT1E MTA1 MTRR MTUS2 MUC12 MUC16 MUC19 MUC3A MUC4 MUC5B MUTYH MXD3 MXRA5 MXRA8 MYBL2 MYCT1 MYH10 MYH13 MYH15 MYH4 MYH7B MYO10 MYO15B MYO1A MYO1B MYO1G MYO6 MYO7B MYOC MYOCD MYOM2 NAA11 NABP2 NAP1L2 NAT2 NAV1 NAV3 NBN NCF2 NCOA3 NDOR1 NDUFAF6 NEB NECTIN4 NEIL2 NELL1 NES NEU1 NEU2 NEXN NFASC NFKBIZ NHS NIBAN2 NIFK NIN NINL NKAIN2 NLGN4X NLRP2 NLRP3 NMI NOL8 NOTCH1 NOTCH4 NOX4 NPAS4 NPC1L1 NPC2 NPEPL1 NPEPPS NPFFR1 NPHP1 NPVF NPY2R NR1H4 NR5A2 NRBP1 NRG2 NRK NRP2 NRROS NRXN1 NSD1 NSD2 NSUN4 NTNG1 NTNG2 NUAK2 NUB1 NUDC NUMA1 NUP107 NUP160 NUP188 NUP205 NUP42 NUP93 NUSAP1 NUTM1 NUTM2D NWD2 NXPE4 OBSCN OBSL1 OCA2 ODAPH OLFM1 OR10J5 OR10W1 OR12D3 OR13C9 OR14K1 OR2AJ1 OR2B2 OR2L8 OR2M2 OR2T8 OR4N5 OR51B4 OR51B5 OR51D1 OR52N5 OR5AP2 OR5T1 OR5W2 OR6C6 OR6C65 OR6N1 OR8G3 OR8U1 OR9Q2 OSMR OSTC OTOF OTUD7B OVCH1 PABPC1 PACS2 PADI3 PADI4 PAGE2 PALB2 PALM PALM3 PAN3 PAPLN PAPOLA PAPOLG PAPSS2 PARD3B PARN PARP1 PARP4 PARVA PCARE PCBP2 PCBP4 PCDH11X PCDH15 PCDH7 PCDHA1 PCDHB13 PCDHB2 PCDHB4 PCDHGA11 PCDHGB3 PCDHGC3 PCDHGC5 PCK1 PCNT PCNX1 PCNX4 PCSK1N PDCD2 PDE4B PDE4D PDE6B PDE7A PDGFRA PDIA2 PDXDC1 PDXP PDZD2 PDZD7 PEG3 PES1 PEX3 PFKFB1 PHACTR1 PHF14 PHF3 PHKA1 PHYKPL PIEZO1 PIEZO2 PIGP PIH1D2 PIK3CA PIK3CD PIK3R3 PIP PIP5K1A PITPNM2 PKHD1 PKHD1L1 PKP1 PLA2G4F PLAA PLCB1 PLCB3 PLCE1 PLCH1 PLCXD1 PLEKHA6 PLEKHB2 PLEKHD1 PLEKHG1 PLEKHG2 PLEKHG6 PLEKHH1 PLEKHH2 PLEKHM3 PLIN1 PLOD1 PLPP1 PLPPR5 PLS3 PLSCR4 PLVAP PMS1 PNMA6E PNO1 PNPLA2 PNPLA6 PNPLA7 PNPO PODXL PODXL2 POGK POGZ POLA1 POLG2 POLH POLM POLQ POLR3C POM121L12 POP5 POU3F4 POU6F2 PPARGC1A PPFIA1 PPFIA2 PPFIA3 PPIL2 PPIL4 PPIP5K1 PPM1E PPM1H PPM1K PPP1R18 PPP1R3A PPP1R3F PPP4R4 PRAMEF13 PRDM16 PRICKLE2 PRKCZ PROP1 PRPF18 PRPF3 PRPF8 PRPH2 PRR14L PRR20G PRR36 PRRC2A PRRC2C PRUNE2 PRX PSD PSMB7 PSMC6 PSMD7 PTCD3 PTCH1 PTCHD3 PTK7 PTPDC1 PTPN14 PTPN22 PTPN7 PTPRD PTPRF PTPRM PTPRQ PUF60 PWP1 PXDN PXK PXMP4 RAB1A RAB3B RAB3GAP2 RAB3IL1 RABGAP1L RABIF RADX RAI14 RALGAPA2 RANBP17 RANBP2 RAPGEF2 RASA3 RASGRF1 RASGRF2 RASSF10 RASSF2 RAVER1 RB1 RBBP4 RBM19 RBM20 RBM26 RBM45 RCBTB2 RCSD1 RDH13 REC114 REM2 REV1 REV3L REX1BD RFPL2 RGL1 RGL3 RGPD4 RGS3 RHD RHOB RIC8A RIC8B RIF1 RIMS1 RIMS2 RINT1 RIOX1 RIPK3 RLF RMDN2 RNF10 RNF111 RNF169 RNF17 RNF215 RNF225 RNF32 RNPEPL1 ROCK1 RP1L1 RPA1 RPE65 RPGR RPL10 RPL24 RPP25L RPS6KA5 RPUSD1 RPUSD2 RRAGC RSF1 RUFY1 RXFP1 RYR2 S1PR5 SAGE1 SALL1 SAMD9 SAP130 SART1 SCAF8 SCML1 SCN1A SDHA SDK1 SDR16C5 SEC62 SECISBP2 SEH1L SEL1L2 SEL1L3 SEMA6D SEPTIN7 SETD1A SETD1B SETD2 SETDB1 SETX SF3B4 SFPQ SGSM1 SGSM2 SGSM3 SH3BP1 SH3D19 SH3PXD2A SHCBP1 SHFL SHISA7 SHKBP1 SHROOM3 SIDT1 SIGLEC7 SIN3A SLC10A5 SLC11A1 SLC12A2 SLC15A1 SLC16A10 SLC16A8 SLC17A3 SLC23A2 SLC24A4 SLC25A33 SLC26A11 SLC29A4 SLC34A2 SLC35G3 SLC36A1 SLC38A4 SLC39A1 SLC3A2 SLC41A3 SLC47A1 SLC52A2 SLC5A8 SLC67A2 SLC6A15 SLC6A18 SLC6A5 SLC6A9 SLC7A2 SLC8A1 SLC8A3 SLC9C1 SLCO1B3 SLCO2A1 SLF1 SLIRP SLIT1 SLITRK3 SLITRK4 SLITRK5 SMARCA1 SMARCA4 SMARCC1 SMARCD1 SMC1A SMC4 SMC6 SMOX SMTN SMU1 SNAPC4 SNRNP200 SNRNP25 SNRPA1 SNTB1 SNTB2 SNX20 SNX21 SNX7 SOCS1 SOHLH2 SORBS2 SOX1 SOX13 SOX17 SOX3 SOX30 SPARC SPATA24 SPATA9 SPCS2 SPEN SPG7 SPINK13 SPINK5 SPOCK3 SPP1 SPTBN1 SQSTM1 SRCAP SREBF2 SREK1 SRGAP2 SRSF7 SS18L1 SSMEM1 SSTR1 SSUH2 STAC STAG1 STAT3 STIL STMP1 STPG4 STRADA STRIP2 STRN STXBP5 STYXL2 SUCO SULF2 SUPT5H SUPT6H SUSD1 SUSD2 SVEP1 SWAP70 SYCP2 SYCP3 SYN2 SYNE1 SYNE2 SYNM SYNRG SYT14 TACC3 TACR2 TAF1 TAF10 TAF11L12 TAF2 TAF8 TAFAZZIN TANC1 TAOK1 TARS3 TAS1R2 TBATA TBC1D10C TBC1D23 TBC1D26 TBC1D9 TBC1D9B TBX20 TBXA2R TCERG1 TCF24 TCF4 TCHH TDRD10 TDRD6 TENT5A TESC TEX13D TEX15 TEX2 TEX55 TF TG TGFBI THADA TIMELESS TINAG TLN1 TLR5 TLR8 TM7SF2 TMC2 TMC8 TMEM108 TMEM117 TMEM131 TMEM132A TMEM132D TMEM151B TMEM158 TMEM179B TMEM181 TMEM182 TMEM183A TMEM186 TMEM190 TMEM191B TMEM191C TMEM232 TMEM26 TMEM266 TMEM275 TMEM35A TMEM74B TMEM87B TMEM94 TMPRSS5 TMTC1 TMTC4 TMUB2 TNC TNFAIP3 TNFAIP6 TNFSF10 TNIK TOGARAM2 TOP3A TOPAZ1 TOR4A TOX TP53 TPBGL TPCN2 TPR TRAF4 TRAF5 TRAM1 TRANK1 TRAPPC14 TRHDE TRHR TRIM16 TRIM2 TRIM29 TRIM44 TRIM45 TRIM5 TRIO TRIP4 TRMT10C TRMT61B TRPA1 TRPC7 TRPM6 TRPM8 TRPS1 TRPT1 TRRAP TSEN2 TSFM TSHZ3 TSLIG2 TSPAN7 TSPOAP1 TSPYL5 TSSK3 TSTD2 TTBK1 TTC34 TTC6 TTL TTLL4 TTN TUSC1 TXLNB TXNL1 U2AF1 UBAP2L UBE2NL UBL4B UBLCP1 UBOX5 UBR4 UBR5 UBXN2A UCHL1 UGGT1 UGT1A4 ULK4 UMPS UNC13A UNC13B UNC13D UNC79 UNC80 UPF1 UPF2 URGCP UROC1 USH2A USP19 USP26 USP51 USP7 UTP4 VASP VAV2 VCAN VCL VCP VCX VGF VIP VIPR1 VPS13A VRK1 VSIG10L VSTM1 VTI1A VWA3B WASHC3 WASL WBP4 WDFY4 WDR11 WDR12 WDR35 WDR4 WDR5B WDR81 WDR89 WIZ WNK1 WNK3 WNT10A WNT7A XCR1 XRCC1 XRCC3 XRN1 XRN2 XYLT1 YBX2 YDJC YLPM1 ZACN ZAN ZBED3 ZBED4 ZBP1 ZBTB11 ZBTB18 ZBTB33 ZBTB37 ZBTB38 ZBTB45 ZBTB6 ZC3H12B ZC3HAV1 ZCCHC24 ZFHX3 ZFHX4 ZFP36 ZFPM1 ZFR ZFYVE28 ZFYVE9 ZHX1 ZIC1 ZKSCAN2 ZKSCAN8 ZMYM6 ZNF106 ZNF107 ZNF112 ZNF133 ZNF141 ZNF148 ZNF18 ZNF235 ZNF281 ZNF300 ZNF326 ZNF354A ZNF384 ZNF426 ZNF430 ZNF433 ZNF438 ZNF439 ZNF445 ZNF460 ZNF493 ZNF524 ZNF529 ZNF536 ZNF541 ZNF546 ZNF568 ZNF573 ZNF580 ZNF593 ZNF594 ZNF638 ZNF648 ZNF676 ZNF677 ZNF684 ZNF704 ZNF705A ZNF71 ZNF724 ZNF746 ZNF749 ZNF789 ZNF79 ZNF804A ZNF805 ZNF808 ZNF81 ZNF839 ZNF850 ZNF90 ZNF98 ZNRF1 ZRSR2 ZSCAN21 ZSCAN25 ZSCAN5A ZSWIM6 ZSWIM8 ZXDC ZYG11B ZZEF1

Column: 43018_2024_882_MOESM3_ESM.xlsx-Suppl_Table2-Unnamed_28
Genes (1712): A2ML1 AARS2 AASS ABCA10 ABCA12 ABCA13 ABCA4 ABCA7 ABCB4 ABCB5 ABCF2 ABCF3 ABHD3 ABI1 ACAP2 ACBD3 ACBD5 ACO1 ACSM2A ACSM3 ADAM10 ADAM18 ADAM7 ADAM9 ADAMTS17 ADAMTS18 ADAMTS3 ADAMTSL2 ADAT1 ADCY8 ADCY9 ADGRA1 ADGRB3 ADGRD1 ADGRE1 ADGRG6 ADGRV1 ADIPOR1 ADIPOR2 ADNP2 ADSL AEBP2 AGAP3 AGAP5 AGL AGO1 AHCTF1 AHI1 AJM1 AK7 AK9 AKAP13 AKR1C2 AKR1D1 AKR1E2 ALDH3A1 ALG10B ALG6 ALLC ALPG ALPK2 AMACR AMD1 AMER3 AMIGO3 ANAPC16 ANGPT1 ANGPTL2 ANK1 ANK2 ANKIB1 ANKRD12 ANKRD13C ANKRD13D ANKRD26 ANKRD27 ANKRD36C ANKRD40 ANKRD42 ANO4 ANXA2R AP2M1 AP3B2 APAF1 APC APC2 APEX2 APOB APPL2 ARFGEF3 ARHGAP20 ARHGAP24 ARHGAP32 ARHGAP33 ARHGAP45 ARHGAP5 ARHGAP9 ARHGEF19 ARID1A ARID3B ARK2C ARL13A ARMC10 ARMC5 ARMC9 ARMCX4 ARMH2 ASAP2 ASCC2 ASH1L ASIC1 ASPM ASXL1 ASXL3 ATF2 ATF7 ATG3 ATIC ATM ATOSA ATP13A1 ATP2B3 ATP6AP1 ATP6V0E1 ATP6V1B1 ATP6V1B2 ATP7A ATP7B ATP8B4 ATPAF1 ATR AVEN AZI2 B3GALNT2 B4GALNT3 B4GALT2 BAHCC1 BAP1 BAX BAZ2A BAZ2B BCAN BCAR3 BCAS3 BCL11A BCL11B BCL6B BCL7C BCL9 BDP1 BLMH BLTP3B BMP5 BMPER BMX BNC1 BNIP5 BNIPL BPIFB4 BRD9 BRINP1 BRINP2 BRWD1 C10orf71 C11orf96 C14orf180 C17orf75 C18orf54 C18orf63 C1orf146 C1orf159 C2orf80 C3 C3orf70 C4BPA C4orf50 C5 C5orf34 C5orf52 C6orf136 C7orf25 C8orf48 CA7 CAB39L CABS1 CACNA1E CACNA1G CACNG1 CACNG6 CAD CAMK2N2 CAMSAP1 CAMSAP2 CAND1 CAND2 CANX CAPN10 CAPN7 CARD11 CARD18 CARMIL2 CASKIN2 CASP10 CAST CBFB CBLB CBLL2 CBLN4 CC2D1A CC2D2B CCBE1 CCDC13 CCDC141 CCDC181 CCDC33 CCDC6 CCDC7 CCDC83 CCDC86 CCDC88C CCN4 CCNB1 CCNG1 CCNJL CCNL2 CCNT2 CCZ1 CD2AP CD36 CD6 CD84 CDC42BPA CDC42EP3 CDCA7 CDH1 CDH16 CDH19 CDH3 CDH6 CDHR1 CDIPT CDK10 CDK12 CDK18 CDK3 CDK5 CDK5RAP3 CDKN2A CEACAM4 CECR2 CELA2B CELF3 CELSR1 CELSR3 CENPB CEP350 CETN3 CFAP126 CFAP43 CFAP44 CFAP47 CFAP52 CFAP54 CFAP57 CFAP96 CFAP97 CFHR5 CFTR CHD1L CHD9 CHI3L1 CHIC1 CHM CHMP2A CHODL CHRDL2 CHRNG CHSY3 CIC CIITA CKAP5 CKMT2 CLDN16 CLEC4F CLEC4G CMYA5 CNGA2 CNGA3 CNNM3 CNTN5 CNTN6 CNTNAP3 CNTNAP3B CNTNAP4 COG8 COL15A1 COL22A1 COL4A2 COL4A3 COL5A2 COL6A1 COL6A3 COL7A1 COL9A1 COLEC10 COLEC12 COPA COPS5 CORO7 COXFA4 CPAP CPB1 CPLANE1 CPSF1 CPSF6 CPT1C CPXM1 CPZ CRAMP1 CREB3L1 CREB3L3 CREBBP CRK CRMP1 CROCC2 CROT CRTAP CRYBG2 CRYBG3 CRYM CSF3R CSHL1 CSMD2 CSMD3 CSNK2A2IP CSPG4 CSRNP3 CST6 CTLA4 CTNNBL1 CTNND2 CTPS2 CTR9 CTSC CUBN CUL2 CXorf66 CYLC2 CYP11B2 CYP2D6 CYP2U1 CYP7A1 CYP8B1 CYSLTR1 DAB2IP DACT3 DAP DAW1 DBH DBNDD1 DCAF15 DCAF17 DCAF6 DCAF8L2 DCHS1 DCHS2 DCSTAMP DCTN4 DDX18 DDX4 DDX41 DDX42 DDX46 DDX56 DEDD DEFB119 DENND2A DENND4B DENND6B DESI2 DGKK DHDH DHRSX DHX29 DHX32 DHX34 DHX38 DIDO1 DIS3L DISC1 DLG1 DLG2 DLG4 DLL4 DMD DMRTA1 DMTN DMXL1 DNAAF9 DNAH10 DNAH11 DNAH14 DNAH17 DNAH3 DNAH5 DNAH8 DNAI3 DNMT3B DOCK1 DOCK10 DOHH DOK3 DOLK DPAGT1 DPH7 DPP4 DPP9 DRC4 DSCAML1 DSG1 DSN1 DSP DST DSTYK DTL DUSP9 DYNC1H1 DYNLT2 DYSF E2F3 EBF3 ECT2 EDEM3 EDN1 EDNRA EDRF1 EFR3A EHBP1 EHMT1 EIF2AK1 EIF2AK3 ELAPOR1 ELK4 ELOVL4 EMCN EMID1 ENG ENKD1 ENTPD3 ENTPD4 EP300 EP400 EPB41L1 EPDR1 EPG5 EPHX2 EPM2AIP1 EPS8 EPS8L1 ERBB2 ERFE ERN2 ESR1 ESS2 ETV4 EVA1C EVL EXOC1 EXOC2 EXOC6B EXOSC3 EXOSC5 EXT1 EYS F13A1 F13B F9 FAM110A FAM117B FAM133B FAM135A FAM168A FAM174C FAM178B FAM186A FAM234B FAM47C FAN1 FANCM FASLG FASN FASTK FASTKD1 FAT2 FAT3 FBN2 FBRS FBXL2 FBXL3 FBXL6 FBXO11 FBXO38 FBXO43 FBXO5 FBXO6 FBXO7 FBXW7 FCMR FCN1 FCRL4 FCRL5 FEM1A FER FERMT1 FFAR1 FGD5 FGGY FILIP1 FJX1 FLG2 FLNA FLNB FLT4 FNBP1L FNBP4 FNDC3A FOXA1 FOXD4 FOXF2 FOXI1 FOXM1 FOXN4 FOXP1 FRAS1 FREM1 FREM3 FRMD6 FRMPD3 FRY FSIP1 FSIP2 FSTL5 FTO FYN FZD10 FZD9 GAB2 GAB3 GAL3ST3 GALM GALNT8 GAMT GAPVD1 GARIN5B GARNL3 GATA3 GBP2 GBP6 GDF5 GDPD1 GDPD2 GDPD3 GEMIN5 GGT5 GGT7 GHR GID4 GIMAP1-GIMAP5 GJE1 GK5 GLA GLE1 GLYCTK GMCL1 GNL3L GOLGA1 GOLGA4 GOLGA6L2 GOLGA8H GOLGB1 GOLPH3L GORAB GORASP2 GPATCH2L GPD2 GPIHBP1 GPLD1 GPR132 GPR161 GPR32 GPR61 GPR84 GPX3 GRB7 GRIN3B GRM1 GRM4 GRM7 GSAP GSDMD GSE1 GTF2B GTF3C2 GTF3C4 GTPBP10 GTPBP2 GUF1 GXYLT1 H2AC7 H3C12 H3C3 H4C3 HAAO HAGHL HAND1 HARS1 HBEGF HCN1 HCRTR1 HDAC10 HDAC9 HDC HDGFL2 HEATR1 HEATR3 HECTD4 HECW1 HECW2 HELZ HELZ2 HERC6 HERPUD2 HES4 HEXD HFM1 HIC1 HIP1 HIP1R HIVEP1 HIVEP2 HIVEP3 HKDC1 HMCN1 HMCN2 HMG20B HMGB1 HNRNPH1 HNRNPH3 HNRNPU HOOK2 HOOK3 HORMAD1 HORMAD2 HOXA13 HOXA5 HOXC9 HRH2 HS6ST2 HS6ST3 HSD17B14 HSPG2 HSPH1 HTATSF1 HTR2A HTR2C HTRA1 HTRA3 HUS1B HYAL4 HYI HYKK HYOU1 IARS2 ICE2 IDH3A IDI1 IDS IFNAR2 IGF1R IGHMBP2 IKZF4 IL1R2 IL1RAPL2 IL1RN IL27RA IL32 IL9R ILF3 INF2 INPP4A INPP4B INPP5E INSC INTS6L INTS7 INVS IPO4 IQGAP1 IRAG2 IRF2BP2 IRS4 ISOC2 ISX ITCH ITGA1 ITGA8 ITGAL ITGAM ITGB1BP1 ITGBL1 ITIH1 ITIH6 ITM2B ITPR2 ITPRIP IWS1 JADE3 JAML JCAD JHY JMJD1C JMJD4 JPH2 KANK1 KANK4 KAT2B KBTBD6 KCNA5 KCNB1 KCNB2 KCNC2 KCNE2 KCNH6 KCNH8 KCNJ16 KCNJ4 KCNJ8 KCNMA1 KCNN4 KCNQ3 KCNQ4 KCNT2 KDM1B KDM4A KDM4B KDM6A KHDRBS1 KIAA0232 KIAA0930 KIAA1217 KIF15 KIF16B KIF18B KIF1C KIF20B KIF21B KIF25 KIF26B KIF4A KIF5C KIRREL3 KITLG KLF4 KLHDC1 KLHDC7B KLHL1 KLHL10 KLHL13 KLHL3 KLHL8 KLK6 KLKB1 KMT2A KMT2C KPRP KRT10 KRT71 KRTAP10-1 KRTAP5-4 L1TD1 L3MBTL1 LAD1 LAMA1 LAMB4 LAPTM4B LCE2A LCN9 LCOR LDHAL6A LDHC LDLR LEKR1 LELP1 LGI4 LGR5 LGR6 LHFPL3 LIG1 LILRA1 LILRA2 LILRA6 LIME1 LIPH LLGL2 LMAN1 LMOD1 LMOD2 LOC400499 LONP2 LONRF2 LRFN2 LRGUK LRIT3 LRP12 LRP2 LRP6 LRRC14 LRRC20 LRRC30 LRRC36 LRRC53 LRRC66 LRRIQ1 LRRTM1 LRRTM3 LRTM2 LRTM3 LSM3 LTBP4 LURAP1 LY6H LY75 M1AP MACF1 MAD1L1 MAGEA8 MAGEC1 MAJIN MALRD1 MAN1A1 MAN2A2 MAN2B1 MAN2B2 MAP1B MAP3K10 MAP3K3 MAP4K4 MAP6 MAPK1 MAPKAP1 MARCHF6 MARCO MARK4 MAST4 MAT1A MATN2 MBLAC1 MCM10 MCM3AP MCM9 MCMDC2 MDGA1 MDH1B MED12 MED23 MEDAG MEFV MEPCE METTL13 METTL17 METTL3 MFN1 MGA MGAM MGAM2 MGAT5 MIDEAS MIGA1 MIPOL1 MISP MKS1 MLC1 MMADHC MMGT1 MMP11 MMRN1 MMS19 MN1 MORC2 MPO MPP4 MRGPRX4 MRI1 MROH2A MROH2B MROH9 MRPL18 MSH6 MSL3 MT1E MTA1 MTRR MTUS2 MUC12 MUC16 MUC19 MUC3A MUC4 MUC5B MUTYH MXD3 MXRA5 MXRA8 MYBL2 MYCT1 MYH10 MYH13 MYH15 MYH4 MYH7B MYO10 MYO15B MYO1A MYO1B MYO1G MYO6 MYO7B MYOC MYOCD MYOM2 NAA11 NABP2 NAP1L2 NAT2 NAV1 NAV3 NBN NCF2 NCOA3 NDOR1 NDUFAF6 NEB NECTIN4 NEIL2 NELL1 NES NEU1 NEU2 NEXN NFASC NFKBIZ NHS NIBAN2 NIFK NIN NINL NKAIN2 NLGN4X NLRP2 NLRP3 NMI NOL8 NOTCH1 NOTCH4 NOX4 NPAS4 NPC1L1 NPC2 NPEPPS NPFFR1 NPHP1 NPVF NPY2R NR1H4 NR5A2 NRBP1 NRG2 NRK NRP2 NRROS NRXN1 NSD1 NSD2 NSUN4 NTNG1 NTNG2 NUAK2 NUB1 NUDC NUMA1 NUP107 NUP160 NUP188 NUP205 NUP42 NUP93 NUSAP1 NUTM1 NUTM2D NWD2 NXPE4 OBSCN OBSL1 OCA2 ODAPH OLFM1 OR10J5 OR10W1 OR12D3 OR13C9 OR14K1 OR2AJ1 OR2B2 OR2L8 OR2M2 OR2T8 OR4N5 OR51B4 OR51B5 OR51D1 OR52N5 OR5AP2 OR5T1 OR5W2 OR6C6 OR6C65 OR6N1 OR8G3 OR8U1 OR9Q2 OSMR OSTC OTOF OTUD7B OVCH1 PABPC1 PACS2 PADI3 PADI4 PAGE2 PALB2 PALM PALM3 PAN3 PAPLN PAPOLA PAPOLG PAPSS2 PARD3B PARN PARP1 PARP4 PARVA PCARE PCBP2 PCBP4 PCDH11X PCDH15 PCDH7 PCDHA1 PCDHB13 PCDHB2 PCDHB4 PCDHGA11 PCDHGB3 PCDHGC3 PCDHGC5 PCK1 PCNT PCNX1 PCNX4 PCSK1N PDCD2 PDE4B PDE4D PDE6B PDE7A PDGFRA PDIA2 PDXDC1 PDXP PDZD2 PDZD7 PEG3 PES1 PEX3 PFKFB1 PHACTR1 PHF14 PHF3 PHKA1 PHYKPL PIEZO1 PIEZO2 PIGP PIH1D2 PIK3CA PIK3CD PIK3R3 PIP PIP5K1A PITPNM2 PKHD1 PKHD1L1 PKP1 PLA2G4F PLAA PLCB1 PLCB3 PLCE1 PLCH1 PLCXD1 PLEKHA6 PLEKHB2 PLEKHD1 PLEKHG1 PLEKHG2 PLEKHG6 PLEKHH1 PLEKHH2 PLEKHM3 PLIN1 PLOD1 PLPP1 PLPPR5 PLS3 PLSCR4 PLVAP PMS1 PNMA6E PNO1 PNPLA2 PNPLA6 PNPLA7 PNPO PODXL PODXL2 POGK POGZ POLA1 POLG2 POLH POLM POLQ POLR3C POM121L12 POP5 POU3F4 POU6F2 PPARGC1A PPFIA1 PPFIA2 PPFIA3 PPIL2 PPIL4 PPIP5K1 PPM1E PPM1H PPM1K PPP1R18 PPP1R3A PPP1R3F PPP4R4 PRAMEF13 PRDM16 PRICKLE2 PRKCZ PROP1 PRPF18 PRPF3 PRPF8 PRPH2 PRR14L PRR20G PRR36 PRRC2A PRRC2C PRUNE2 PRX PSD PSMB7 PSMC6 PSMD7 PTCD3 PTCH1 PTCHD3 PTK7 PTPDC1 PTPN14 PTPN22 PTPN7 PTPRD PTPRF PTPRM PTPRQ PUF60 PWP1 PXDN PXK PXMP4 RAB1A RAB3B RAB3GAP2 RAB3IL1 RABGAP1L RABIF RADX RAI14 RALGAPA2 RANBP17 RANBP2 RAPGEF2 RASA3 RASGRF1 RASGRF2 RASSF10 RASSF2 RAVER1 RB1 RBBP4 RBM19 RBM20 RBM26 RBM45 RCBTB2 RCSD1 RDH13 REC114 REM2 REV1 REV3L REX1BD RFPL2 RGL1 RGL3 RGPD4 RGS3 RHD RHOB RIC8A RIC8B RIF1 RIMS1 RIMS2 RINT1 RIOX1 RIPK3 RLF RMDN2 RNF10 RNF111 RNF169 RNF17 RNF215 RNF225 RNF32 RNPEPL1 ROCK1 RP1L1 RPA1 RPE65 RPGR RPL10 RPL24 RPP25L RPS6KA5 RPUSD1 RPUSD2 RRAGC RSF1 RUFY1 RXFP1 RYR2 S1PR5 SAGE1 SALL1 SAMD9 SAP130 SART1 SCAF8 SCML1 SCN1A SDHA SDK1 SDR16C5 SEC62 SECISBP2 SEH1L SEL1L2 SEL1L3 SEMA6D SEPTIN7 SETD1A SETD1B SETD2 SETDB1 SETX SF3B4 SFPQ SGSM1 SGSM2 SGSM3 SH3BP1 SH3D19 SH3PXD2A SHCBP1 SHFL SHISA7 SHKBP1 SHROOM3 SIDT1 SIGLEC7 SIN3A SLC10A5 SLC11A1 SLC12A2 SLC15A1 SLC16A10 SLC16A8 SLC17A3 SLC23A2 SLC24A4 SLC25A33 SLC26A11 SLC29A4 SLC34A2 SLC35G3 SLC36A1 SLC38A4 SLC39A1 SLC3A2 SLC41A3 SLC47A1 SLC52A2 SLC5A8 SLC67A2 SLC6A15 SLC6A18 SLC6A5 SLC6A9 SLC7A2 SLC8A1 SLC8A3 SLC9C1 SLCO1B3 SLCO2A1 SLF1 SLIRP SLIT1 SLITRK3 SLITRK4 SLITRK5 SMARCA1 SMARCA4 SMARCC1 SMARCD1 SMC1A SMC4 SMC6 SMOX SMTN SMU1 SNAPC4 SNRNP200 SNRNP25 SNRPA1 SNTB1 SNTB2 SNX20 SNX21 SNX7 SOCS1 SOHLH2 SORBS2 SOX1 SOX13 SOX17 SOX3 SOX30 SPARC SPATA24 SPATA9 SPCS2 SPEN SPG7 SPINK13 SPINK5 SPOCK3 SPP1 SPTBN1 SQSTM1 SRCAP SREBF2 SREK1 SRGAP2 SRSF7 SS18L1 SSMEM1 SSTR1 SSUH2 STAC STAG1 STAT3 STIL STMP1 STPG4 STRADA STRIP2 STRN STXBP5 STYXL2 SUCO SULF2 SUPT5H SUPT6H SUSD1 SUSD2 SVEP1 SWAP70 SYCP2 SYCP3 SYN2 SYNE1 SYNE2 SYNM SYNRG SYT14 TACC3 TACR2 TAF1 TAF10 TAF11L12 TAF2 TAF8 TAFAZZIN TANC1 TAOK1 TARS3 TAS1R2 TBATA TBC1D10C TBC1D23 TBC1D26 TBC1D9 TBC1D9B TBX20 TBXA2R TCERG1 TCF24 TCF4 TCHH TDRD10 TDRD6 TENT5A TESC TEX13D TEX15 TEX2 TEX55 TF TG TGFBI THADA TIMELESS TINAG TLN1 TLR5 TLR8 TM7SF2 TMC2 TMC8 TMEM108 TMEM117 TMEM131 TMEM132A TMEM132D TMEM151B TMEM158 TMEM179B TMEM181 TMEM182 TMEM183A TMEM186 TMEM190 TMEM191B TMEM191C TMEM232 TMEM26 TMEM266 TMEM275 TMEM35A TMEM74B TMEM87B TMEM94 TMPRSS5 TMTC1 TMTC4 TMUB2 TNC TNFAIP3 TNFAIP6 TNFSF10 TNIK TOGARAM2 TOP3A TOPAZ1 TOR4A TOX TP53 TPBGL TPCN2 TPR TRAF4 TRAF5 TRAM1 TRANK1 TRAPPC14 TRHDE TRHR TRIM16 TRIM2 TRIM29 TRIM44 TRIM45 TRIM5 TRIO TRIP4 TRMT10C TRMT61B TRPA1 TRPC7 TRPM6 TRPM8 TRPS1 TRPT1 TRRAP TSEN2 TSFM TSHZ3 TSLIG2 TSPAN7 TSPOAP1 TSPYL5 TSSK3 TSTD2 TTBK1 TTC34 TTC6 TTL TTLL4 TTN TUSC1 TXLNB TXNL1 U2AF1 UBAP2L UBE2NL UBL4B UBLCP1 UBOX5 UBR4 UBR5 UBXN2A UCHL1 UGGT1 UGT1A4 ULK4 UMPS UNC13A UNC13B UNC13D UNC79 UNC80 UPF1 UPF2 URGCP UROC1 USH2A USP19 USP26 USP51 USP7 UTP4 VASP VAV2 VCAN VCL VCP VCX VGF VIP VIPR1 VPS13A VRK1 VSIG10L VSTM1 VTI1A VWA3B WASHC3 WASL WBP4 WDFY4 WDR11 WDR12 WDR35 WDR4 WDR5B WDR81 WDR89 WIZ WNK1 WNK3 WNT10A WNT7A XCR1 XRCC1 XRCC3 XRN1 XRN2 XYLT1 YBX2 YDJC YLPM1 ZACN ZAN ZBED3 ZBED4 ZBP1 ZBTB11 ZBTB18 ZBTB33 ZBTB37 ZBTB38 ZBTB45 ZBTB6 ZC3H12B ZC3HAV1 ZCCHC24 ZFHX3 ZFHX4 ZFP36 ZFPM1 ZFR ZFYVE28 ZFYVE9 ZHX1 ZIC1 ZKSCAN2 ZKSCAN8 ZMYM6 ZNF106 ZNF107 ZNF112 ZNF133 ZNF141 ZNF148 ZNF18 ZNF235 ZNF281 ZNF300 ZNF326 ZNF354A ZNF384 ZNF426 ZNF430 ZNF433 ZNF438 ZNF439 ZNF445 ZNF460 ZNF493 ZNF524 ZNF529 ZNF536 ZNF541 ZNF546 ZNF568 ZNF573 ZNF580 ZNF593 ZNF594 ZNF638 ZNF648 ZNF676 ZNF677 ZNF684 ZNF704 ZNF705A ZNF71 ZNF724 ZNF746 ZNF749 ZNF789 ZNF79 ZNF804A ZNF805 ZNF808 ZNF81 ZNF839 ZNF850 ZNF90 ZNF98 ZNRF1 ZRSR2 ZSCAN21 ZSCAN25 ZSCAN5A ZSWIM6 ZSWIM8 ZXDC ZYG11B ZZEF1
